Paper: PMC7131892 (part 105 of 222)
Gene lists read by software from the paper's tables and supplementary files (Rummagene). Names were converted to human gene symbols, whatever the organism studied; row order is not kept.

Column: NIHMS1554664-supplement-Sup_DataSet_4.xlsx-GO_SCZ_FB-Unnamed_76
Genes (84): AIF1L, ANTXR1, AP2M1, ARHGAP27, ARRB1, CAPN10, CAPN9, CATSPER1, CHRNA10, CORO1C, CSF2RB, DAND5, DCXR, DHX9, DLG2, DLG4, DNAI2, DNAJB13, DRD2, EIF3C, ERCC2, ERFE, ERLIN2, FTO, GLI3, GOLIM4, GRB2, HNRNPLL, HP1BP3, ING5, INTS2, JAKMIP1, KAT7, KIAA0319, KIF20A, KLF13, LDB3, LEP, LRP11, MAP2K2, MAPK10, MAPK15, MARVELD3, NAA25, NALF1, NOX4, NTRK2, NUMB, NUP93, OBSCN, PANK1, PCDHA11, PHKG1, PIAS4, PIGF, PRKN, PSMC5, PTK2B, RAP1A, RIN2, RNF111, RNF139, RNF2, RPL13A, SCRIB, SEC24B, SEC24D, SERP1, SLC22A1, SLC25A25, SLC6A1, SLC8A1, SRC, SULT2A1, SUMO1, TEK, TMF1, TPGS2, TRIM32, ULK3, UNC5B, USP4, USP5, ZNF593

Column: NIHMS1554664-supplement-Sup_DataSet_4.xlsx-GO_SCZ_FB-Unnamed_77
Genes (84): ACVR2A, ADD1, AGAP3, ANXA2, ARHGDIB, ATP1A3, B4GALT4, BAX, BDKRB2, BMP8A, BPGM, CA8, CCND1, CDK5, CDK9, CEP162, CLN3, CLP1, DLL1, DYRK2, EPHA4, FGF8, FIP1L1, FTMT, FTSJ3, GCDH, GOLT1A, GPM6A, GRAP, GUCA1C, HOMER1, IDO2, IL6, KIRREL3, KIT, LEPR, LIMK1, LRRC39, MACF1, MCOLN2, METTL8, MTOR, MYO1D, MYO1H, MYOT, NDUFA3, NR4A3, NUS1, OGG1, OR5T1, P2RX4, PARK7, PCDHA10, PDCL3, PDPK1, PI4K2A, PRKACB, PRKD2, RACGAP1, RANGAP1, RBMS3, RFX4, ROPN1L, RPS23, SCAMP2, SCRIB, SEMA3E, SHANK1, SIDT2, SMARCA4, SNAP25, SNRNP200, SNX3, SORL1, SYT5, TAC4, TNFRSF10B, TOB1, TTN, UBE2I, UBE2Z, USP37, VTI1A, WDTC1

Column: NIHMS1554664-supplement-Sup_DataSet_4.xlsx-GO_SCZ_FB-Unnamed_78
Genes (82): ABAT, ACTC1, ACTG1, ACTR8, ADGRL3, ALDH6A1, ANXA2, APC2, ASS1, BAG2, BNIP3L, CACTIN, CALD1, CASQ1, CCT7, CELF1, CIT, CTSS, CYB5R1, DDX49, DGKI, DNAH12, EIF4EBP1, ERBB4, ETHE1, FGFR4, FGFRL1, FLNB, FLNC, FUT1, GCNT7, GJA1, GNAQ, GPR161, IL1RN, ING2, INS, KCNJ10, KDM4B, KIF2B, LHPP, LYN, MEIOC, METTL14, MT3, MYBPC3, NAF1, NBAS, NCOA3, NDUFV2, NRGN, OPRD1, PARK7, PCDHA12, PITPNM1, PITX3, PPARD, PPIA, PPP1R13B, PRKD1, PRM3, PTK2B, RAB13, S1PR1, SEPTIN7, SFXN4, SHANK2, SKAP1, SOS2, SOX18, SP3, STK11, SYK, SYT11, TANK, THRB, TNIK, TRPC3, UBR1, USP8, UTP6, ZNF365

Column: NIHMS1554664-supplement-Sup_DataSet_4.xlsx-GO_SCZ_FB-Unnamed_79
Genes (82): ACVR1C, ADGRB3, AMFR, AP2A2, ATP4A, BMP10, BMP5, BRAF, BTBD9, BZW2, C20orf173, C7, CALD1, CATSPER3, CCDC88A, CCT8L2, CDC42BPG, CHRM3, CLDN5, DAAM1, DKK1, DMPK, DNA2, DNM1L, DYNC1LI2, EBF4, EDEM3, ERBB4, F2, FDPS, FRG1, G3BP1, GOLPH3L, GPM6A, GRIA1, HAT1, HIP1R, HMGN3, IL36RN, INPPL1, IPO13, KCNJ11, KDR, KIF15, KLC2, LEFTY1, METAP2, MEX3D, MSX2, MYO5C, NHP2, NQO1, OBSL1, OGDH, OR56A4, P4HTM, PCDHGA12, PGAP3, PKLR, POU4F2, PTPRQ, RANBP2, RASGEF1B, RPS26, RPS3A, RPTOR, S100A8, SPEM1, STOX1, TGFB1, TIAM1, TNFRSF8, UBB, UCHL5, USP20, USP22, USP4, VCPIP1, VPS11, WNT9A, ZFYVE27, ZMIZ1

Column: NIHMS1554664-supplement-Sup_DataSet_4.xlsx-GO_SCZ_FB-Unnamed_80
Genes (81): ACP4, ANK3, ARHGEF2, ARRB2, ATP13A1, ATP6V0A2, B2M, BBS9, BTG2, C9, CARD8, CASC3, CCT6A, CDC20, CDYL, CKAP2, CNIH4, CNR1, CNTN2, CSF3, CTSV, DBNL, DNAAF4, DRD1, DZIP3, ELP4, FGF19, FUS, G3BP1, GAL3ST3, GATA2, GFI1, GRIA1, HYAL4, ICE2, ILK, KLF4, LMOD3, LRP4, LUC7L2, MAP3K10, MED27, MERTK, MYO1D, NCOA5, NDUFB1, NUP205, OSBPL11, P2RX2, PARP1, PCDHGB6, PHF24, PPP1R13B, PPP1R1B, PRMT1, RGS8, RHOD, RIN3, RNASE10, RNF34, SDC4, SHMT2, SLC9A4, SMARCAL1, SORCS3, SRF, STK11, STX5, TIPE3, TMEM115, TMOD2, TNFAIP3, TNPO2, TULP1, WDFY2, WDPCP, WDR48, WIPI2, WNK4, YTHDF2, ZNRF3

Column: NIHMS1554664-supplement-Sup_DataSet_4.xlsx-GO_SCZ_FB-Unnamed_81
Genes (81): AIF1L, AP1G1, ARL4A, ASH2L, ATP6V1C2, BARD1, BOC, BRSK2, CABYR, CAMKMT, CAPN11, CDS1, CHRM5, CNTN2, CPSF7, CRK, CRTC1, DEK, DNAH11, DNAJB1, DNHD1, DSTYK, DYRK2, FBXL5, FOXO3, FZD7, GOLGA4, GOLGA8A, GRID2, GUCA1B, H3C13, HCAR2, HDAC5, HTR2B, INO80D, KALRN, KAT2B, KCNJ11, KCNJ2, KDM4B, KIF14, KIF21B, LMOD1, LRRK2, MAPK7, MED11, NAP1L4, NCF1, NIBAN2, OGN, P2RX4, P2RX7, PALLD, PCDHGA5, PMVK, PURB, PUS3, RABGGTA, RCOR1, RPL10A, SCRIB, SDHAF4, SEMA5A, SLC28A1, SLC6A1, SNCA, SPRY2, ST3GAL3, SUPT7L, TERF1, TFPT, TLR4, TMPRSS6, TPCN1, TPRKB, TRIAP1, TXLNB, TXNRD2, VPS33A, WFS1, ZFP36L1

Column: NIHMS1554664-supplement-Sup_DataSet_4.xlsx-GO_SCZ_FB-Unnamed_82
Genes (79): ADGRB3, AHNAK, AJUBA, ANK2, ARRDC3, ATM, ATP6V0A4, BICD1, BRSK1, CBX5, CDAN1, CLDN7, CPA4, DAB2IP, DCDC2, DCTN3, DCTN5, DDC, DNAH2, EGFR, EGR2, EIF2AK4, EPHB2, FUT2, GRIP1, HAND2, HMGCS1, HOMER1, HPN, HRAS, IHH, INPP5B, IRF1, IRS2, KIF17, KIF3B, KIT, KRR1, LIN28B, LRP8, LUC7L2, LUC7L3, MACF1, MAU2, MTMR14, MTOR, MTPN, NPY2R, PCDHGA7, PDE4B, PET100, PIK3R4, PRKCB, PRRT2, PSMD14, RAB11B, RAB20, RAD23B, RIPK1, RNLS, RPS7, SCN1A, SCUBE1, SLC9A1, SMG1, SPCS1, SPOCK2, SRD5A1, SRD5A3, SYTL3, SYVN1, TCP1, THY1, TINAG, TRIM2, UBE2B, VDAC1, VMA12, WDR35

Column: NIHMS1554664-supplement-Sup_DataSet_4.xlsx-GO_SCZ_FB-Unnamed_83
Genes (78): A3GALT2, ABCA1, ACER1, ADAM9, ANXA2, ARAP1, ARHGEF7, ATG7, BAIAP2, CASP1, CATSPERZ, CHMP2A, CHRNB2, CLU, CNN3, CREM, CRY2, DDX19B, DDX50, DGKI, DNAH14, DNAJC2, ENTPD5, EPHA1, EPHB1, FAIM2, FBXW7, GEMIN6, GLRX3, GPR68, GSN, HAT1, HMGCR, HTRA2, IFIH1, IL4, KLC4, KLHL10, LRP4, MUL1, MYH2, MYO5C, NCOR2, NDUFA6, NFASC, NOP2, NR4A1, PCDHGA6, PDGFRA, PDIA3, PIGX, PIK3R1, PLK1, POLG, PREB, PRKN, RAB11FIP1, RACGAP1, RAD23B, RPL7, RPS29, SCUBE3, SDF2L1, SIDT2, SKI, SMURF2, SOX9, ST8SIA2, TLN1, TLR2, TNNI3, TP53RK, TRPM8, TTBK2, WNT2, YIPF5, ZFP36L1, ZSWIM2

Column: NIHMS1554664-supplement-Sup_DataSet_4.xlsx-GO_SCZ_FB-Unnamed_84
Genes (77): ARAP1, ARFGAP2, ASH2L, AUH, BICD1, BLMH, CADM1, CASP1, CASP5, CCDC42, CGNL1, CIZ1, CLASP2, CLU, CNN1, CPEB1, CSE1L, CSNK1G1, DOCK10, DPYSL3, DYNC1I1, EFTUD2, EPHA7, EPPIN-WFDC6, FKBP1B, FLNC, GAL3ST1, GIT2, GRM6, H4C16, HCLS1, IKZF1, IL1R2, INO80B, INPP5D, JAK1, KCNB1, KIF13A, KIF14, KIF24, LATS1, MAGI2, MDN1, METTL8, NDUFA13, NPTN, NUTF2, OR13F1, P2RX4, PCDHGA8, PHIP, PIGO, PLK3, PPARGC1A, PPIP5K1, PTK2B, RAD51C, RDH13, RELN, RGR, RILP, RNF149, SH3GL3, SHANK1, SIRT1, SLC35B2, SRSF12, STX1A, STXBP4, SZT2, TAOK2, TAX1BP1, TBC1D32, TFAP4, TICRR, TNFSF14, TRIM28

Column: NIHMS1554664-supplement-Sup_DataSet_4.xlsx-GO_SCZ_FB-Unnamed_85
Genes (76): ADAR, ADRA2A, AFAP1L2, AKR1C1, ANK3, ATP6V1B2, ATR, BCL2, BYSL, CAMSAP2, CELF1, CPLX4, DCST1, DHCR24, DHX15, DHX40, DLG5, DYNC2H1, ENY2, EVI5L, FES, FOSB, GCNT1, GHRHR, GLUL, GSTO1, HRG, IDH1, IL12B, INPPL1, ISG15, LRP5, LSP1, MAP2K5, MGAT3, MUC5AC, MYOZ3, NFATC1, NFIC, NOD1, NRG1, NUP153, NXF1, PARD6A, PCDH8, PCDHGA11, PIK3R4, PPP1R1B, PPP1R9A, PRKAB2, PTAFR, PTK2B, RANBP2, RHD, RPL41, RPL5, SENP7, SETD1A, SHANK2, SNF8, SNX27, SPTBN2, SREBF2, SULT1E1, SYK, TACSTD2, TDRD5, TEC, TMC2, TMOD2, TUBB2A, USP34, WNT1, YTHDF2, ZNF268, ZPR1

Column: NIHMS1554664-supplement-Sup_DataSet_4.xlsx-GO_SCZ_FB-Unnamed_86
Genes (74): A4GALT, AADAT, AJAP1, ARHGEF19, ATAD5, BBS2, BLK, BMPR2, BUD31, CBL, CFL2, COXFA4, CPAP, CSF1R, CTSF, DNAH17, DNM3, DRD2, DTL, EIF4EBP2, ELAVL4, FRS2, GABBR2, GGA2, GIPC1, GMFG, GPHRB, HIPK1, HMGB1, HRH2, LMTK2, LRP8, MAGOH, MAPK1, MKKS, NUDT1, NUMA1, NUP205, OLA1, PALLD, PARK7, PARP9, PCDH15, PCDHGB4, PDCD10, PER2, PLEKHG2, PTPN14, PYGO2, RAD9A, RAF1, RBBP6, RECQL5, RGS8, RHOB, RNF180, RPS3, SGIP1, SLC18A3, SOX9, SPOUT1, STOML2, STX3, SV2A, TDRD5, TENT4B, THG1L, TMEM59, TNKS, USP8, VTI1A, WBP2, ZBTB16, ZEB2

Column: NIHMS1554664-supplement-Sup_DataSet_4.xlsx-GO_SCZ_FB-Unnamed_87
Genes (75): AKR1C3, ARHGAP1, ATAD1, ATXN2, B3GAT1, BANK1, BRSK2, CACNA2D4, CASTOR1, CCT8, CDK8, CLN3, COPS4, CRIPT, CRY2, DAB2IP, DCP1B, DDX5, DROSHA, ECE1, EN1, FASN, FNBP4, GDF5, GFM2, GIP, GOLGA2, H3-3B, HERC1, HIC1, HIP1R, HSPD1, ICA1L, IHH, ILK, JPH2, KLC2, LDB1, LRP1, MDK, MED1, MED30, MIA3, MICALL2, MPDU1, MYO18A, MYO1C, MYOD1, NEK1, NLRC4, NTF3, NUP85, NUSAP1, OGG1, PCDHGB7, PIP4K2C, RER1, RFTN2, RGS16, RHCE, RPL23, SDE2, SESN3, SOX10, SPPL2A, TAF6, TMEM176B, TNNI3, UCHL5, USP8, UVRAG, WBP2, WNT5A, ZFYVE1, ZIC1

Column: NIHMS1554664-supplement-Sup_DataSet_4.xlsx-GO_SCZ_FB-Unnamed_88
Genes (74): ABCC3, ADORA1, AMBRA1, ARAP1, ATXN2, BMP2, BOLL, BTRC, CASP6, CDC20, CDK5R1, CHRNA1, CHRNB2, COQ7, CPEB1, CR2, CSRP3, DAD1, DISP1, DMXL2, DPF2, DSTYK, EZH2, FOXP2, FUT4, GRK7, HECTD3, HMGB2, IGFBP5, ITGA6, ITPR1, KIF18A, KIF23, KRT8, L3MBTL3, LPXN, LSP1, MAP2K5, MED1, MTCL2, MYO5A, NLRC5, NMT2, P2RY1, PARP1, PCDHGB1, PDPK1, PIK3CA, PPP1R9A, PRMT7, PRRT2, PSIP1, PSMB6, PTPRR, RAB4A, RAB5A, RAB6B, RPL23, RRP9, RUFY1, SLC22A6, SLC25A29, SLIT2, SMG1, SPIN1, ST3GAL4, SYNE1, TAF7, TMUB1, TRAF6, TXNRD3, UCN, XBP1, ZNF513

Column: NIHMS1554664-supplement-Sup_DataSet_4.xlsx-GO_SCZ_FB-Unnamed_89
Genes (72): ADAD1, ADH4, AKAP13, ARF6, ARFGAP2, ARHGEF10, AURKB, BMPR2, CACNA1C, CADPS, CD46, CDK5, CHMP3, CSNK1G2, CUEDC2, DBH, DCTN2, DDX19B, DDX25, DNAJB9, EIF4EBP3, ELOVL6, EPHA2, ETAA1, FGF2, FOXO1, GALNT8, GNAT1, GRB2, GRIA1, HAUS2, INPP5D, KALRN, KCNC1, LLGL1, MAFB, MAP3K20, MEN1, MKKS, MYH6, NCOA7, NOL3, NRG1, NRXN1, PARVB, PATL1, PCDHGA3, PDHX, PIEZO2, PRPF19, PSMF1, RAB4A, RAG1, RBX1, RPL23, RPS15, RPTOR, SFRP4, SLC22A4, SULF2, TENT2, TEPSIN, TGFBR2, TMEM108, TNNI3, TNS4, USP35, USP8, VAPB, WDR19, WDR20, ZFP36L2

Column: NIHMS1554664-supplement-Sup_DataSet_4.xlsx-GO_SCZ_FB-Unnamed_90
Genes (71): ACTR10, AKAP5, AKTIP, ANK2, ANK3, APH1A, BSN, CACNA1A, CAPZA3, CASC3, CDC73, CHRNB2, CSNK1A1L, CSRP3, DNAH10, DND1, ECM1, EGF, EIF5A2, ENTR1, EP300, EPHB1, FER, FFAR2, FPR2, FUT5, GLIS2, HCN1, HSPA8, HYAL1, IRAK2, JAKMIP1, KCNA5, KIF25, LDLR, LMOD2, MTSS2, MVK, NCOA5, NETO1, NFE2L2, NLRP1, NUDT21, PAH, PCDHA3, PHC2, PPP3CA, PRIM2, PRPF40B, PTPDC1, PTPN1, RGS18, RRS1, SERBP1, SKI, SLC22A5, SLC26A6, SPINK1, TBC1D17, TNFAIP3, TRAPPC4, TRIM14, TUBGCP4, TXNRD1, U2AF1L4, USP3, USP6, VAMP5, WDR75, WDR81, WHAMM

Column: NIHMS1554664-supplement-Sup_DataSet_4.xlsx-GO_SCZ_FB-Unnamed_91
Genes (70): ACTN4, AKAP6, AKR1C4, ANKRD27, APOE, AQP1, ASAP2, ATXN2L, CALR, CAPN10, CCNH, CDC16, CDK5, CHEK2, CHRNA10, CPLX1, CPSF6, CYP7B1, DDB2, DDX6, DEFB1, DHX9, DSE, DUSP2, EGFR, EML2, F3, FGF7, GAL3ST4, GHR, HCLS1, HID1, HIF1A, KRT19, LANCL2, MARCHF1, MIIP, MYO1C, NFIA, NR1D1, PAK2, PCDHGA9, PCK1, PDPK1, PID1, PIK3CD, POMT1, PTPRF, RAB8B, RAG1, RER1, RIGI, RNF181, RNF43, RPF1, SCUBE1, SIPA1L1, SIRT1, SIX1, SLIT2, SRSF2, TANC1, THOC7, TLR9, TRIM54, TTC8, TTN, UCHL3, WASF3, ZNF385A

Column: NIHMS1554664-supplement-Sup_DataSet_4.xlsx-GO_SCZ_FB-Unnamed_92
Genes (69): ACP4, ADRM1, AP2A2, APTX, ARL3, ATL1, ATP5IF1, ATP6V1C1, B2M, C12orf57, CACNB2, CAMK1D, CPEB4, DENND3, EBNA1BP2, EGFR, FLOT2, GALNT15, GINS4, GNAQ, GNG4, HIPK1, HNF1A, ID2, IGF1R, INSM1, INTS2, JAK2, KCNA5, KCNN3, KIF13B, KMT5A, LONRF2, LRRD1, MAP1A, MAPK15, MYH8, MYOZ2, NCK1, NFASC, NUP214, NXF1, PADI2, PARVA, PCDHGB3, PIGK, PSMC1, PTEN, RABGAP1L, RACGAP1, RAD23B, RET, SELENOT, SENP2, SH3GLB2, SLC30A6, SOX4, SPCS2, STEAP4, STRBP, SUFU, TAOK3, TCIRG1, TMED10, TSLP, TUBGCP3, USP39, UST, ZNF385A

Column: NIHMS1554664-supplement-Sup_DataSet_4.xlsx-GO_SCZ_FB-Unnamed_93
Genes (69): ABL1, ALDH5A1, AP1G1, APEX1, APPL1, ARF4, BSN, CCDC3, CD2AP, CD2BP2, CEP57, CHEK2, CNOT12, CSF3, CTSE, CYTH2, DAG1, ELAVL4, ENY2, FKBP1B, FOXA2, GPR107, GTF2H1, HCN3, HRC, INPP5J, ITGB1BP1, JUND, KIF20B, KIF4B, KIT, LATS1, LEP, LYN, MACF1, MAP1A, MAPK14, MGAT1, MPRIP, MSH6, NSUN4, NTRK3, NUP88, NXF1, PCDHGA4, PHF21A, PIGG, PIN1, PKDCC, PKP4, PPP1R9A, PRKN, RANBP2, RB1, RNF34, SGMS1, SLBP, SRPK2, STK36, SYT9, TERF1, THY1, TINAGL1, TUB, TXNDC8, UBE2D2, UMOD, WNT5A, ZFP36

Column: NIHMS1554664-supplement-Sup_DataSet_4.xlsx-GO_SCZ_FB-Unnamed_94
Genes (66): ACOT13, ADAM17, AGFG1, AMHR2, AP2A1, ASAP1, CDC42BPB, CDK5, COPS5, CPN1, CRYZL1, EIF4G1, ERBB2, FCGR1A, FFAR2, GFPT2, GRIN2D, GRM5, GTF2H3, HTR1E, IHH, IP6K1, JAM3, JPH3, KIF5B, LIF, LRRC59, MAGOH, MAPK11, MYBPH, NCK1, PDC, PDIA3, PKD1L1, PKDREJ, PLCB3, POLE3, PRKD1, PRKN, PSENEN, PSMA6, PSME3, PTK2, RAB5A, RANBP3L, RBM15, RNF139, RRM1, RUFY1, SELENOS, SH3GLB1, SPTA1, SRSF3, SV2A, TCF12, TMEM108, TNNT3, TPH1, TRIM32, TRIM37, TSNARE1, TTLL8, TUBGCP6, USP15, USP21, UTP25

Column: NIHMS1554664-supplement-Sup_DataSet_4.xlsx-GO_SCZ_FB-Unnamed_95
Genes (66): ACE, ADIPOR1, ADORA1, ADPRHL1, ALDOA, ALPK3, ANGPTL8, ARAP3, ASPSCR1, B3GAT2, BAHD1, CACNB2, CDK5RAP3, CIZ1, CLU, CTSK, DDX55, DESI2, DRD5, DYNC1H1, EDEM1, EPC2, FBXL4, FFAR1, GADD45B, GRB2, HABP4, HEATR1, HTRA2, KIF21A, LSM3, MAPT, MEI1, MUC1, MYBPC3, MYH4, MYO18B, MYO1B, MYO5B, NDUFS3, NFKBIA, OTULIN, PRKCI, PTF1A, RAMP1, RFTN2, ROR2, RPE65, S1PR2, SCYL1, SH3RF3, SLC35A1, SLC4A1AP, SMO, SMYD3, SNCA, SPHK1, SYT12, TCAP, TGFBR2, TMEM97, TNNI2, TNPO2, UBASH3B, UBE2G1, VIPAS39

Column: NIHMS1554664-supplement-Sup_DataSet_4.xlsx-GO_SCZ_FB-Unnamed_96
Genes (65): ANGPT1, ANK2, ARRB1, ATF2, ATP6V0D1, BCL2L13, CACNG2, CALM3, CCT3, CDS1, CHRNA5, CLIC4, CLP1, CYB5R5, DBF4B, EPHA2, ESPN, FCF1, FHOD3, FOS, GAS2L3, GBA1, GHR, GNG12, GNL3, HABP4, KIF15, L3MBTL1, MDN1, MED13, MET, MINDY1, MPP7, MYBPC3, MYO10, MYO15B, MYO5C, NAA50, NFATC4, NKX6-1, NR1D1, PRP4K, PTPN11, PTPN2, RAB8A, RAF1, RNF26, RO60, RPAIN, RPS6KC1, SBK1, SDF2, SLC29A4, SSRP1, SULT1E1, SUN5, THY1, TNN, TRPM4, UBAC2, UGT8, USP3, USP45, VPS26B, VPS4A

Column: NIHMS1554664-supplement-Sup_DataSet_4.xlsx-GO_SCZ_FB-Unnamed_97
Genes (61): ABL2, AGAP3, ANK3, ARHGAP32, ATM, B4GALT2, CAPZA2, CHD7, COG6, DHCR24, DLGAP1, ERBIN, EVL, EXOC3L1, FBP2, FHOD3, GLRA1, GLYR1, GNAQ, HDAC5, HEXIM1, HSPA9, IFT122, INPP5J, INSR, KIF20A, KLHL26, LIAS, LRRK2, MAP1LC3B, MYOZ1, P2RX3, PELI3, PHAX, PPARG, PRDM5, PRODH, PRPF8, PTK2, RAB4B, RABGAP1L, RABGEF1, RHO, RIPK1, SEC61B, SLBP, SMARCA4, SNX32, SP1, SPTBN4, STAMBP, TGFBR2, TRIM25, TRIM28, TTBK2, UBQLN1, USP53, VCP, WDR55, ZBTB7B, ZMYND8

Column: NIHMS1554664-supplement-Sup_DataSet_4.xlsx-GO_SCZ_FB-Unnamed_98
Genes (62): AQP2, ARSB, ASAP1, ATP2A2, ATP6V0E1, ATP8A2, ATP9B, BAG4, BMAL1, CADPS, CHEK1, DCTN1, EFNA3, EIF5A2, EXOC3, EXOSC8, FGD5, FHOD1, G3BP1, GHSR, IFNGR2, IGSF22, IK, ING2, INSIG1, INTU, IRS2, KIF1C, KIF2B, LAMB2, LARGE1, MAP3K12, MINDY3, MRPL11, MSL2, MYBL2, NEK1, NEUROD2, NFKB1, NLGN1, OS9, OTOP1, PARK7, PELP1, PER2, PPM1F, RBPMS2, RPF2, SESN2, SHC1, SIRPA, SLC25A32, SLC30A7, SRGN, STK11, SYNE1, TBC1D13, TENM2, TMEM109, TOP1, USP22, VGF

Column: NIHMS1554664-supplement-Sup_DataSet_4.xlsx-GO_SCZ_FB-Unnamed_99
Genes (64): ABCC5, ADAR, ANP32E, ATP2A2, C4BPA, CAPN5, CAV3, CCDC102A, CCT8, CD2AP, CHI3L1, CHUK, CLTC, CNTNAP2, DCTN5, DGKI, EME1, EPHA5, EPHB1, FOXA1, GNG7, GPS2, HHIP, HNF4A, IDO1, INHBB, KIF1A, KMO, KMT2A, LRRTM2, MAP2K5, MDM2, METAP1, MYO5A, NDUFC2-KCTD14, NOL6, NR3C1, NUDT21, PARP11, PCCB, PDILT, PIP5K1C, PSD2, PSMF1, RAB4A, RARG, RIC1, RNF122, RUVBL1, SETD1B, SLC30A8, SPDYA, SYNE1, TAF13, THOC7, TMED9, TMEM258, TMIGD3, TOMM22, UBE2O, UTP20, VILL, WFS1, ZNF804A

Column: NIHMS1554664-supplement-Sup_DataSet_4.xlsx-GO_SCZ_FB-Unnamed_100
Genes (64): AGAP1, ARIH2, C12orf76, C4BPB, CCNB2, CDK5, CEP170, CES1, CREB1, CSNK1A1, DHX9, DNAH1, DOCK8, DONSON, EGFR, ELSPBP1, FLNB, GAPDH, GBA1, GRIA1, HOXA7, HYAL1, IFI30, IFNA7, IQUB, ITGA2, JAK1, KIF5C, LGALS12, MAP1S, MYH8, NDUFA7, NEUROD2, NFATC2, NKX2-5, NPAS4, NSG1, NUDT15, PCBP1, POGZ, POSTN, PPARGC1A, PRKCI, PSMB2, PTPRM, RAB29, RAN, RICTOR, RPS27, SENP2, SIGMAR1, SPRED2, TENT4B, TIMP3, TMEM165, TNFAIP2, TRAPPC9, TRPM4, TTBK1, UBQLN1, USP12, USP3, UVRAG, ZP3

Column: NIHMS1554664-supplement-Sup_DataSet_4.xlsx-GO_SCZ_FB-Unnamed_101
Genes (64): ABCB6, ACTG1, ARHGAP27, BECN1, BIK, BMAL1, CABP4, CACNA1B, CAMSAP1, CDK5, COG7, CSDC2, CSPG5, DAB2IP, DBNL, DCLK1, DRD2, ELOVL4, EPHA1, ERBIN, FASLG, FMNL2, FSHR, GATAD2B, GFI1, GPHN, GRB2, HPS1, KCTD13, KIF4B, KLF15, LRRK2, MAP3K12, MBD2, MDM4, OGG1, PADI3, PIK3R4, PTMS, RECK, RIN1, RRS1, RWDD1, SCO1, SESN2, SH3BGRL2, SH3TC2, SHH, SLBP, SMTNL1, SOX4, SREBF2, SRPRB, STK4, STT3A, TAF3, TMC1, TRMT1L, UBE2N, UPF3A, USP30, VILL, VPS8, ZUP1

Column: NIHMS1554664-supplement-Sup_DataSet_4.xlsx-GO_SCZ_FB-Unnamed_102
Genes (64): ABHD14B, AGAP3, B4GALNT1, CCNB1, CD1E, CD3E, COMMD1, DAPK1, DDX28, DNMBP, DRGX, DYNLL2, ERLIN2, FBN1, FBXO21, FLNB, FOSL1, GPM6A, HIPK1, HMOX1, IFNA14, IL33, IRX5, KALRN, KCNIP1, KIF14, LRP1, LSM1, MALRD1, MDFI, MTERF4, MYBPH, MYO1G, NCK1, NCMAP, NICN1, NMD3, OTULIN, OTX2, PADI1, PARD3, PCDHB1, PCSK2, PCYOX1, PELI2, PGAP1, PLK2, PPFIA3, PRKCD, PRMT6, PYGO1, RANBP3L, RHOT1, SALL4, SF3B1, SORT1, STX18, SYK, TENT4A, TONSL, TUBGCP2, UBE2B, ZNF236, ZNRF3

Column: NIHMS1554664-supplement-Sup_DataSet_4.xlsx-GO_SCZ_FB-Unnamed_103
Genes (61): ABCF3, ACVR1C, AKAP5, ARPC5L, ATP6V0D1, BAG5, BCL2L12, BOD1, BTRC, CCDC63, CHMP7, CLIP1, COG3, CREB1, CSTF2T, CYP17A1, DBNL, DCST1, DLG2, EPAS1, FES, FGF8, G6PC1, GNGT2, GRIN1, IFNA13, IMPDH2, IPO8, KYNU, LMNB1, MEIS2, MSH6, MYH11, NTRK2, OTOP1, PHAX, PIGN, PRPF6, PTEN, RACGAP1, RECQL4, REP15, RNASEL, RNF144B, RPL5, RUFY2, SETDB1, SF3A3, SLC25A33, SRF, TRAF2, TRAIP, TRIM32, TSPO, UCHL1, ULK3, UVRAG, VAMP5, VPS36, YWHAB, ZPBP2

Column: NIHMS1554664-supplement-Sup_DataSet_4.xlsx-GO_SCZ_FB-Unnamed_104
Genes (60): ANO1, ANXA2, BMAL1, CACNA1C, CCT6A, CDC42EP3, CDKN2A, CHAC1, CRIM1, DEAF1, DENND6A, DERL1, DHFR2, DRD2, DUSP1, E2F1, EXOC3L4, FOXO3, GALNT5, GBF1, GPAA1, GZMB, IL6, ILK, IQCF1, JSRP1, KIF21B, KIF3A, KIF7, LAMB2, LMTK2, LOXHD1, LRWD1, LYNX1, MYBPC1, MYLK3, MYO18B, MYO1G, NCKIPSD, NOL6, OTOP1, PCYOX1, PDE4D, RDX, RPL29, RPS27L, SEM1, SEMG2, SERPINA12, SLC17A8, SLC38A2, SMYD2, SUMO1, TLN1, TNKS, TRAPPC1, TRMT13, UBOX5, USP43, VEGFA

Column: NIHMS1554664-supplement-Sup_DataSet_4.xlsx-GO_SCZ_FB-Unnamed_105
Genes (59): ABCE1, ACTR2, AGFG1, ANK3, ANO3, ATOH7, ATRAID, BOK, C2CD3, CACNB3, CFL1, CHD5, CHRM4, CRY2, DCAF1, DCTN3, ERBIN, FER, GPM6A, GPX1, HCRT, IL33, INO80, INPP5F, KIF17, KLF4, LIN28A, MAPK7, MDFIC, MRM2, MTUS2, MYBPC3, MYH6, NFE2L2, NR4A3, NRXN1, NUP155, OTUD6B, PDPK1, PLXNB1, PRKN, PRPF18, RAPGEFL1, RGS6, RNF139, RPS23, S100P, SAMD4B, SEMG1, SLC30A1, SOS2, SPCS3, STXBP4, SYBU, SYT3, TAF5, TMEM184A, UGGT1, ZNF516

Column: NIHMS1554664-supplement-Sup_DataSet_4.xlsx-GO_SCZ_FB-Unnamed_106
Genes (59): AANAT, ACTR2, ATP6V0B, BBS7, BEST1, BNIP1, CAT, CCDC66, CCT2, CCT7, CNOT12, COMMD1, CPLX3, DAP, DBF4B, ETS1, EXOSC9, F2RL1, FEZ1, FHOD3, FMN1, GABRA2, GAS2L3, GPR18, GPR88, HNRNPK, KCTD6, LCK, LRRN3, MAPT, MERTK, MINDY2, MINK1, MYH8, NFATC4, NQO1, PARK7, PFN1, PHETA2, PLAA, PRKCB, RAF1, RANBP3L, RBBP8, SLC29A2, SNCA, SNRNP35, SRSF4, ST6GALNAC4, TAF8, TGFB3, TLR9, TOPAZ1, TXNDC8, UBE2H, USP16, VSTM2A, VTI1A, WASHC5

Column: NIHMS1554664-supplement-Sup_DataSet_4.xlsx-GO_SCZ_FB-Unnamed_107
Genes (60): ABCD3, ACTR1A, AGO2, CATSPERD, CHEK1, CKAP5, DENND5B, DOHH, DPM2, DST, EGF, EIF4ENIF1, ENTR1, FABP9, FBXO45, FLNB, GABRA2, GPR75, GRAP, GRIN2A, GRPEL2, HAND1, IL3, KIF5C, KLC2, KLF5, KPNA1, MAPK4, MDM2, MMP9, MYH10, NDEL1, NFIA, NSD3, PENK, PI4KA, PLK1, PPARG, PRKCE, PSMA1, PTTG2, RAP2A, RNF220, RNF38, RP1L1, RRP7A, S100PBP, SEPTIN2, SLC35D1, SLC6A4, SMAD6, SMPD2, SPOCK1, STAC3, TPM1, TYSND1, ULK1, VAMP2, YWHAB, ZRANB3

Column: NIHMS1554664-supplement-Sup_DataSet_4.xlsx-GO_SCZ_FB-Unnamed_108
Genes (57): AGT, ANGPTL8, ARHGAP12, ASTN1, BBS7, BIN1, CD40, CEP70, CHD7, CLDN5, COL4A1, CREBRF, CTH, CYTH1, EGR1, EPHB1, EVPL, FBXO11, GAS2L3, GPR88, GPRC5B, HMGA2, HOMER1, HUNK, IL5, JAKMIP1, JUP, KIF14, LYN, MARS1, MOCS3, MYBPHL, NHLRC1, NPAS4, OR2A4, PARD6A, PHB1, PIGY, PIK3R4, POLK, PRDM14, PRICKLE1, PRKAA1, RAB6A, RPF2, S100A11, SFPQ, SIX5, SLC35A4, SLURP1, SSH2, TCTN2, TET1, TPT1, UPF3A, USP6, ZFP36L1

Column: NIHMS1554664-supplement-Sup_DataSet_4.xlsx-GO_SCZ_FB-Unnamed_109
Genes (57): ADGRB1, AMIGO3, ASAP1, BAG5, BCHE, BET1L, CCL19, CLU, CNTN2, CRK, DDX27, DDX59, F12, GADD45A, GALNT6, GRAMD2B, HECW2, INPP5K, JOSD2, KAT7, KLHL41, MAP3K6, MTR, MYBL2, MYO18B, MYO1F, NANOS2, NECTIN3, NEDD8, NMD3, NTMT1, OPN4, PAM16, RAB8A, RPL12, RRAS, RRS1, SERPINE2, SETD6, SHOX2, SLC25A27, SLC4A5, SLC9A9, SYK, TBC1D16, TCAP, THRB, TMOD1, TMTC3, TPM1, TTN, UCN, VASN, VHLL, WDFY2, WNT5A, YWHAE

Column: NIHMS1554664-supplement-Sup_DataSet_4.xlsx-GO_SCZ_FB-Unnamed_110
Genes (55): ADRM1, ATP10B, BDNF, CAPZA3, CDC42BPA, CHRNA9, CNOT7, DAG1, EXOSC10, FAM161B, FER, FSHB, GAK, GCNT3, GCOM1, GJC1, GNG10, HMGCL, IL18R1, JDP2, LMBRD1, MPHOSPH10, MYOM3, NOD2, NRG1, NRGN, PDE1B, PIN1, PML, PRKN, PSRC1, PTK2B, RANGRF, ROR2, RTN4, SCEL, SENP2, SENP3, SEPTIN12, SEPTIN2, SERPINF1, SIAH1, SLC35C1, SRSF11, STK4, SUPT5H, TAF5, TBC1D16, TOPORS, TRIM44, TXN, UBE2I, USP8, VPS33B, WDR81

Column: NIHMS1554664-supplement-Sup_DataSet_4.xlsx-GO_SCZ_FB-Unnamed_111
Genes (56): ABCG2, ABL2, ACADM, ADORA2A, ARL13B, ATXN2L, B4GALT2, BBS4, BBS7, BMP7, CABP4, CDK12, CDK5R1, CHEK1, CNTN2, DBH, DCAF1, DCP2, DET1, DNAJC25-GNG10, DOC2B, DPY19L2, F2, FANCL, FBXL22, GABRA5, GPS1, GRIA1, HOOK1, IL18RAP, KAT8, KIT, LDLRAD4, LEP, LIME1, MAPK7, MEN1, MYLK3, NCAPD3, NPIPA1, PIK3CA, PIWIL2, RAB11B, RAB31, RAB34, RAC1, RD3, RFC4, RRP36, ST8SIA2, TOR1A, TRAF3, TRIM54, TSHB, USP24, WHAMM

Column: NIHMS1554664-supplement-Sup_DataSet_4.xlsx-GO_SCZ_FB-Unnamed_112
Genes (56): AARS2, AGFG1, AKR1A1, APC, ATXN2, AXL, CCK, CCT8, CDKN1A, CHST4, CNTFR, COMMD1, CTSZ, DLL1, DLL4, DNAH7, EGF, ENHO, FASN, FURIN, GABPA, GAS1, GATA4, GRIN1, HMGA2, HNRNPAB, ID2, IL2, LRP8, MTNR1B, MYO1F, MYPN, MYZAP, NGF, NRG2, PEF1, PFN4, PLK2, PRPF3, PSME3, RANBP6, ROR2, RRH, SEPTIN5, SLBP, SLC30A10, SORCS3, TGFB1I1, TNKS, TOPORS, TPM3, TRIP4, TSSK6, UNC50, WNT10B, XPOT

Column: NIHMS1554664-supplement-Sup_DataSet_4.xlsx-GO_SCZ_FB-Unnamed_113
Genes (55): AGFG1, APOE, ARC, ATF2, ATRIP, BRSK2, CCDC66, CEP350, CFHR4, CLN3, CSNK1D, DYNC2I2, EHD1, EME1, ESPNL, FADD, FGFR4, FTO, GALNT1, GPR37L1, HNF1A, HTR5A, ISY1, KIF5B, LRP1, MARCHF3, MYO5A, MYOM3, MYSM1, NBN, NPTN, NRXN1, NTSR1, OPN5, PCSK9, PITPNB, PLCD4, PNPLA2, PPM1D, RNF185, RORB, RPP40, SLC19A2, STAC3, SYF2, TADA1, TAF8, TIAM1, TLR4, TMOD3, TNP2, TTBK1, USP29, WWP2, ZFP36L1

Column: NIHMS1554664-supplement-Sup_DataSet_4.xlsx-GO_SCZ_FB-Unnamed_114
Genes (55): ADGRB1, AGO3, AGPAT2, ARHGAP1, ARHGEF17, ATR, B4GALT6, BMPR2, BST2, C2orf42, CALHM1, CTTNBP2NL, CUL4A, CXXC1, DGKI, EEF1A2, EGFR, EIF6, EVC2, F2, FCHSD1, GRK4, JAK1, KCNK4, LRP8, MAPK15, MDM4, MLH3, MYH15, MYO1G, NPC1, NSL1, NUDT7, PCLO, PLD6, PPP3CA, PRIMPOL, PTPRM, RAB11FIP5, RADIL, RELA, RELN, RPL11, RUFY1, SFR1, STAMBP, SUMO1, TIMM17A, TRIM21, TRIM29, TRPS1, TSN, USP1, XPA, YWHAG

Column: NIHMS1554664-supplement-Sup_DataSet_4.xlsx-GO_SCZ_FB-Unnamed_115
Genes (54): ABL2, ACOT2, AKT1, AMBRA1, ASGR1, ATAD2B, BARD1, CAPN2, CAV3, CCNA1, CDK5RAP2, CFHR5, CKAP5, CNTN2, COP1, COPG1, CPEB1, CREB3L1, DDR2, DGKI, DNAH3, DPYSL5, EMG1, HRH1, LCK, LRRN4, LSM14A, LTN1, MAP3K11, MAPT, MEIOC, MMP7, MZB1, ORC5, PARK7, PHETA1, PHETA2, POM121, PPP1R8, RASSF2, ROBO1, SNCA, SPTBN2, SSNA1, SUMO1, TBC1D10C, TLK2, TNFRSF10A, TPM1, TRA2B, TRIM28, USP16, USP3, WNT1

Column: NIHMS1554664-supplement-Sup_DataSet_4.xlsx-GO_SCZ_FB-Unnamed_116
Genes (54): ANXA2, BRSK2, CABP1, CACYBP, CAPN13, CARM1, CASP1, CCL25, CCS, CHEK1, CNNM4, DDB2, DENND5A, DET1, DLST, DYNLRB1, E2F1, EFNA5, EFNB2, F13B, FMC1-LUC7L2, GALNT2, GAS1, GATA4, GMFB, IDE, INTS11, ISCA1, KIF12, LRRK2, MADD, MED25, MIS18A, MYO10, MYOM3, OPRD1, PARP9, PCGF6, PJA2, PKDCC, PLA2G1B, PRKD1, PYDC1, RGPD4, RGS6, RPL41, RUVBL1, SCAMP5, SGK1, SLC8A1, SPEM1, STOML2, TPM3, TPPP3

Column: NIHMS1554664-supplement-Sup_DataSet_4.xlsx-GO_SCZ_FB-Unnamed_117
Genes (50): ABITRAM, AKAP8, APC, ARC, ARHGEF7, ATG13, C1QTNF4, CALM3, CAPN2, CASP5, CASQ1, CGA, COPS3, CTSS, ELOVL3, FGF6, GDF5, HAX1, INPP5F, INSR, IPO13, KCNB1, KIF18A, KLC2, KLHL3, METTL16, MOSMO, PCLO, PDE6G, PPP3CA, PRDM16, PRKD1, PROS1, PTCHD3, PTP4A3, RELN, RGS7, RPS6, RRS1, RYK, SKI, SLC28A3, SPAG8, ST6GAL2, TAOK2, TMF1, TRIM21, TRIM62, WRN, ZBTB1

Column: NIHMS1554664-supplement-Sup_DataSet_4.xlsx-GO_SCZ_FB-Unnamed_118
Genes (51): ADAP2, ANKFY1, ANKZF1, ARHGEF2, ARRB1, CCNE1, CDC42BPA, CENPF, CKAP5, DAAM2, DENND6B, DGCR8, EIF2B1, ELK4, GALNT13, GID4, GNGT1, GPAM, GRK1, H3-3A, HMGA2, KIF13A, MAPT, MDM2, MEX3D, MTOR, MYO1C, NCF1, NEK6, NKD2, NRBP2, OSBP2, PARP14, PMS2, POLL, PPARG, PPP1R9A, PRICKLE1, PRKCD, PRKCG, PTCH1, RACGAP1, RASA3, RGCC, RORC, SLC25A33, SLC6A9, THBS1, TOM1L2, TPM3, USP30

Column: NIHMS1554664-supplement-Sup_DataSet_4.xlsx-GO_SCZ_FB-Unnamed_119
Genes (52): ACTA1, ANKFY1, ARC, ARHGAP1, ARK2C, ATF4, ATXN7, B4GALT4, BBS4, CCND2, CDK5R1, CIB1, DNAI1, DUSP10, EGFR, EPB41, ESPNL, FAM111A, FBL, FMC1-LUC7L2, KLHL21, MAD2L2, MAP3K7, MST1R, MYO5A, NF2, NOP10, NUMA1, OSGEPL1, PAXBP1, PCDHB13, PELI3, PLK2, POMGNT2, PPP1R9A, PRCP, PTEN, RAB12, RASA3, RGS9BP, RIC8B, SERPINE2, SIX1, SMARCAD1, STK32B, STRA6, TMEM17, TRADD, TRDN, TRIM5, VDAC1, YLPM1

Column: NIHMS1554664-supplement-Sup_DataSet_4.xlsx-GO_SCZ_FB-Unnamed_120
Genes (50): ACKR1, ARAP1, ARF1, ASXL2, ATXN1L, COL4A1, CRTC1, CSF2, CTBP1, CTH, DDX54, DHODH, EXOC2, FBXO15, GBGT1, GTF3C3, HNRNPA0, HYAL3, INSIG1, ISCU, KALRN, KCTD21, KIF26B, KRI1, LIAS, LRRK1, NPIPA1, NUSAP1, OPN1SW, PCLAF, PDZD7, PTPN2, PTPRQ, RAB5A, RBM25, RELA, RERE, RNF217, RUVBL1, SERPINF1, SIPA1L1, SLC37A4, SMG5, SNTG1, SV2A, TRAF2, USP15, YY1AP1, ZC3H12A, ZPBP2

Column: NIHMS1554664-supplement-Sup_DataSet_4.xlsx-GO_SCZ_FB-Unnamed_121
Genes (51): ARHGDIA, CDK5R1, CHEK2, CHRNB2, COP1, DDX27, DISC1, DNER, EIF2AK4, ESRRA, EYS, FMOD, GIP, GLE1, GNA12, GSN, HBEGF, HES5, ID3, KIF23, KLHL32, MDM2, MYH15, MYO18A, NGDN, OSBPL11, P2RX2, PBRM1, PIN1, PSEN2, PYCARD, RALGAPA2, RANBP17, RBP4, RPL11, RRM1, SENP2, SHANK3, SMNDC1, SPHK1, ST8SIA6, STARD13, SYK, TNIK, TPCN1, UNC13B, USF2, VPS16, XPOT, YME1L1, ZBTB7B

Column: NIHMS1554664-supplement-Sup_DataSet_4.xlsx-GO_SCZ_FB-Unnamed_122
Genes (50): ADORA2A, AGRP, AKT1, ATXN2, BAP1, C1orf210, C5AR2, CALM2, CD3E, CDK19, CHCHD2, CHST3, CORIN, CRTC2, CTSH, CTSV, DISC1, DNER, FUOM, GAS2, H1-7, H2AZ1, IL5, ING5, INO80, KLHL8, LRRK2, MELK, MSX2, MYO5A, NPSR1, NSUN5, NUP43, PBXIP1, PDXDC1, PLAC8, PPP3CA, PTPN11, SCN5A, SHISA8, SMARCC1, TLK2, TNFSF4, TOR1AIP1, TRAPPC4, TRPV1, TUBGCP4, USP37, WRNIP1, ZFP36L1

Column: NIHMS1554664-supplement-Sup_DataSet_4.xlsx-GO_SCZ_FB-Unnamed_123
Genes (49): ABCC10, AMD1, ARC, ATF4, ATP2A1, BCL10, BMF, BSPH1, BUD31, CASP3, CDKN2A, CLASP2, DISP3, ENY2, EXOSC2, FZD9, GABRG1, GRIK3, GXYLT1, KCNC1, LEP, LHFPL5, LRCH1, MAP3K7CL, MYO5A, PARP1, PDGFRB, PDX1, POM121, PPP1CC, PROX1, PUF60, RET, RFWD3, RPS6KA4, SARNP, SCN1A, SFRP2, SHARPIN, SHISA9, SKP2, SNCA, SORL1, TAGLN, TBC1D28, TRIM54, USP44, WBP4, WDR82

Column: NIHMS1554664-supplement-Sup_DataSet_4.xlsx-GO_SCZ_FB-Unnamed_124
Genes (48): ACSL3, ACTA1, ACTL6A, ADIRF, AIPL1, ALAD, ALDOA, ANKRD13B, AXL, BAIAP2, CASP1, CHTF8, EIF6, EPC1, EXT2, GABRB1, HAND2, HMGN3, KIF11, KIF15, LMTK2, MAPT, MYH15, MYO10, MYSM1, NKX2-1, NOL11, NTRK1, PAK2, PARP2, PEX5L, PEX6, PHKG2, PIK3R1, PLK2, POLG, RGPD4, SCRIB, SHISA6, SPTAN1, SRGAP3, SYCP1, TAF6, TARDBP, TMEM231, TRIM35, TRPV1, USP49

Column: NIHMS1554664-supplement-Sup_DataSet_4.xlsx-GO_SCZ_FB-Unnamed_125
Genes (47): ADIPOQ, ADRA1A, ANK2, ARL3, BUB1B, CACNA1A, CAPZA2, CCT6A, CDK5, CDKN2D, CHPF, CNGA1, CRY2, CTSB, DENND2A, EGLN3, GFI1, GPC2, GRIK3, ICE1, INPP5B, KIF25, KIF6, KLF4, KLHL1, LRRK2, MYO1C, MYO5A, NBR1, RGPD4, RIPK2, RNF144A, RNF145, ROR2, RPL27, RTKN, SCN1A, SCRIB, SERP2, SIN3A, TANK, TCF7L2, THBS1, TLE4, TNFAIP3, TRIM72, UBE2J1

Column: NIHMS1554664-supplement-Sup_DataSet_4.xlsx-GO_SCZ_FB-Unnamed_126
Genes (47): AANAT, ADAM10, AKT1, ANKRD1, ANXA2, APOE, ARC, BSN, CALM1, CBX3, CDK5, CENPX, DAB2, DAB2IP, DACT3, DCTN1, DST, EIF2B4, FYTTD1, GAS6, GDAP1L1, GRB2, GSN, KCTD11, KDM4C, KIF20B, LIN28A, MFHAS1, MGAT5, NEURL1B, NIPBL, OTUD1, PCYOX1L, PTK2, RELN, SFRP1, SGK1, SIPA1L1, SMARCAD1, SMG1, STAM, TLCD3B, TOPORS, TXNDC8, USP53, WASHC5, XRCC3

Column: NIHMS1554664-supplement-Sup_DataSet_4.xlsx-GO_SCZ_FB-Unnamed_127
Genes (47): ABCA4, ANKRD28, APOC2, CASP7, CCN3, CCNB2, CDC42SE1, CDK5, CENPE, CITED2, CIZ1, CKB, DYNC2I1, EGFR, EPO, FABP9, GATA3, HDAC11, HMGA2, HOXA7, IFT172, INKA2, JMY, JUND, KLHL3, LONRF1, MPC2, MTRR, NRG4, NUS1, PAK1, PCDHB11, PKD2, POLH, PTPN11, RBBP6, REEP3, RRP8, SEPTIN9, SKOR2, SMG5, SPTBN1, STK3, TAF5, TRAIP, USP20, UVRAG

Column: NIHMS1554664-supplement-Sup_DataSet_4.xlsx-GO_SCZ_FB-Unnamed_128
Genes (45): ADIPOQ, ALK, APH1B, ARID5B, ASIC3, ATXN7, BAG3, CCT2, CHST8, COG8, CTNND1, DPY19L4, GAS2, GNA12, GRSF1, H1-10, HELB, IL33, ILK, IMPACT, JPH2, KIF21A, MLPH, MYO5A, NR4A1, PSIP1, PSKH1, PSMB7, PSPH, RANBP17, RNASEH1, RUNDC1, RYR3, SAG, SENP8, SH3RF2, SLIT3, SMU1, STXBP5L, SUFU, TMUB1, TNFRSF10A, TRIM32, TSSK2, UBE2M

Column: NIHMS1554664-supplement-Sup_DataSet_4.xlsx-GO_SCZ_FB-Unnamed_129
Genes (45): ALDOA, ANKRD1, ATXN2, B3GNT7, BNIP3L, CACNG2, CCL21, CHTF18, CSE1L, DCTN1, ENAH, ENPEP, EPHA5, FERMT3, FOXO1, GAS2L3, HNRNPK, INPP5B, INSR, KALRN, KIF4B, KLHL40, MAP1A, MCEE, MUS81, MXI1, MYC, PLK1, PPT1, RAB11B, RAB3GAP1, SIPA1L1, SLC2A4, SOCS3, SREBF2, STRC, TAF10, TFAM, TLK2, TSSK1B, UBE4B, UTP3, YEATS2, ZC3H13, ZIC1

Column: NIHMS1554664-supplement-Sup_DataSet_4.xlsx-GO_SCZ_FB-Unnamed_130
Genes (44): ALDOA, ARC, ARFGAP3, ARHGEF18, CACNA1C, CATSPERZ, CDK5RAP3, CHRM1, DRD2, ENDOG, ERLIN2, GNMT, IL33, KAT5, KATNB1, MACF1, MAD2L1BP, MAP1A, MAP3K11, MEAF6, MRTFB, MSX2, NAA30, NOCT, NPHP4, PIK3R1, PINK1, PKN3, RANBP2, SALL2, SARNP, SERPINF1, SOS1, SPDYE2, SPOUT1, ST3GAL2, SULF1, TBC1D8, TOE1, TRARG1, TTN, USP18, USP22, USP54
